Paper: PMC10855830
Gene lists read by software from the paper's tables and supplementary files (Rummagene). Names were converted to human gene symbols, whatever the organism studied; row order is not kept.

Column: ijms-25-01467.nxml-Table_1-Cell_Surface_Markers
Genes (6): NT5E, CD34, THY1, ANPEP, CD44, PTPRC
